Paper: PMC5736872 (part 2 of 5)
Gene lists read by software from the paper's tables and supplementary files (Rummagene). Names were converted to human gene symbols, whatever the organism studied; row order is not kept.

Column: Table3.XLS-Dif_Gene_HanBBvsHanPP-Unnamed_21
Caption: Han BB vs. Dorset and the Han BB vs. Han ++ pairwise groups (Tables S1–**S3**)  Click here for additional data file
Genes (1885): A4GALT, AAMDC, AAMP, AASS, ABCB11, ABCB4, ABCC1, ABCC4, ABHD12, ABHD2, ABI3, ABRACL, ACAN, ACOD1, ACOT8, ACP5, ACP7, ACRBP, ACSBG1, ACSL3, ACSL6, ACTB, ACTC1, ACVR2A, ADA, ADA2, ADAD1, ADAM12, ADAM19, ADAM20, ADAM22, ADAM23, ADAM28, ADAMDEC1, ADAMTS14, ADAMTS19, ADAMTS20, ADAMTSL5, ADAP2, ADCY7, ADGRA1, ADGRD1, ADGRE1, ADGRE2, ADGRV1, ADIPOR2, ADM5, ADORA3, ADRA1A, AFF3, AGAP2, AGPAT3, AGTPBP1, AGTR2, AGTRAP, AHCY, AIF1, AK8, AKAP5, AKAP6, AKNA, AKR1C1, AKR1C3, ALDH3B1, ALKBH6, ALMS1, ALOX12B, ALOX5AP, ALPL, ALX1, AMBRA1, AMD1, AMDHD2, AMIGO2, AMMECR1, AMN, AMPH, ANGPT2, ANGPTL1, ANGPTL4, ANKMY1, ANKRD1, ANKRD34A, ANKS4B, ANXA8, AOAH, AOC1, AOX1, AP1S1, AP2S1, APBB1IP, APOBR, APOE, APOL3, AQP11, AQP7, AQP9, AR, ARF1, ARF3, ARHGAP15, ARHGAP22, ARHGAP25, ARHGAP30, ARHGAP45, ARHGAP9, ARHGDIA, ARHGDIB, ARHGEF18, ARHGEF26, ARID5A, ARL11, ARL14EPL, ARL2, ARL4C, ARL4D, ARPC1B, ARPC3, ARRB1, ARSA, ART5, ASB9, ASGR1, ASGR2, ASIC1, ASIP, ASPA, ASPHD1, ASPN, ASRGL1, ASS1, ASZ1, ATF3, ATF7IP2, ATOX1, ATP13A2, ATP13A4, ATP5MC2, ATP5ME, ATP5MF-PTCD1, ATP5MG, ATP5MJ, ATP5MK, ATP5PF, ATP6V0B, ATP6V1B1, ATP6V1B2, ATP6V1F, AVPI1, B3GALT1, B3GNT7, B3GNT8, B4GALNT3, BAD, BAK1, BASP1, BATF, BATF3, BAX, BAZ1A, BBLN, BBOX1, BCAS1, BCL11A, BCL2L11, BCL2L14, BCL2L15, BCL6B, BDH1, BEAN1, BEST1, BFSP1, BFSP2, BHLHE41, BHMT, BIN2, BLNK, BLOC1S1, BLVRB, BMF, BMP7, BMX, BOLA1, BOLA2, BORCS8, BPI, BRAT1, BRF1, BRMS1L, BST1, BST2, BTC, BTG4, BTK, C11orf42, C11orf65, C11orf71, C11orf96, C12orf57, C16orf89, C17orf67, C19orf38, C1QA, C1QB, C1QC, C1QL3, C1QTNF1, C1orf162, C1orf54, C22orf23, C2CD4A, C2CD4B, C3AR1, C4BPA, C4orf33, C5AR1, C5AR2, C5orf34, C8orf82, CACFD1, CACNA1C, CACNA1G, CACNA2D3, CADM1, CADM4, CADPS, CALCOCO1, CALM2, CALY, CAP2, CAPG, CAPN3, CAPN8, CARD9, CARF, CARHSP1, CARMIL1, CASP1, CASTOR2, CATSPERE, CAV2, CBLN4, CBX1, CCBE1, CCDC102B, CCDC12, CCDC121, CCDC150, CCDC152, CCDC158, CCDC160, CCDC167, CCDC190, CCDC80, CCDC88B, CCL14, CCL17, CCL23, CCL27, CCL3L3, CCL4, CCL5, CCN5, CCR1, CCR2, CCR3, CCR5, CCR7, CCRL2, CCT6A, CD14, CD163, CD180, CD1A, CD1E, CD2, CD200R1, CD209, CD244, CD247, CD300A, CD300E, CD300LB, CD300LF, CD300LG, CD36, CD37, CD3D, CD53, CD6, CD68, CD7, CD74, CD79A, CD80, CD83, CD84, CD86, CDA, CDCA3, CDH13, CDH19, CDH6, CDH9, CDHR5, CDKL1, CDKN1A, CDKN1C, CDO1, CDON, CDSN, CDYL2, CEBPA, CEBPD, CELA1, CENPH, CEP76, CFD, CFH, CFL1, CGREF1, CH25H, CHAT, CHCHD10, CHCHD5, CHGB, CHL1, CHODL, CHP2, CHRDL1, CHRNA2, CHRNA6, CHST11, CHST9, CIAO2A, CIDEA, CIITA, CITED1, CLCA1, CLCNKA, CLDN15, CLDND2, CLEC10A, CLEC11A, CLEC12A, CLEC1B, CLEC2B, CLEC2D, CLEC4A, CLEC4D, CLEC4E, CLEC5A, CLEC6A, CLEC7A, CLIP4, CLSTN2, CLU, CMIP, CMKLR1, CMKLR2, CMTM3, CNDP2, CNGA3, CNKSR2, CNMD, CNR1, CNST, CNTN1, CNTNAP4, COCH, COL11A2, COL28A1, COL4A1, COL4A2, COL6A5, COL6A6, COL8A1, COL8A2, COMMD7, COMMD9, COPS9, CORIN, CORO1A, CORO1B, CORO7-PAM16, COTL1, COX14, COX17, COX4I2, COX5B, COX6B1, COX6B2, COX7A1, COX7A2, COX7B, COX7B2, COX7C, COX8A, COXFA4, COXFA4L3, CPA3, CPLANE2, CPM, CPNE4, CPPED1, CR2, CRABP1, CRABP2, CRACD, CRB2, CREB3L3, CREG1, CRISPLD1, CRLF1, CRY1, CRYAB, CRYBB1, CRYM, CRYZ, CSDC2, CSF1R, CSF2RA, CSF2RB, CSF3, CSF3R, CSK, CST6, CSTB, CTHRC1, CTNNAL1, CTNNBIP1, CTRB1, CTSA, CTSB, CTSC, CTSH, CTSS, CTSW, CTSZ, CXCL11, CXCL13, CXCL5, CXCL8, CXCL9, CXCR3, CXCR4, CYB561, CYB561A3, CYBA, CYBB, CYP11A1, CYP26B1, CYP2J2, CYP2R1, CYP3A4, CYP51A1, CYSTM1, CYTH1, CYTH4, CYTIP, CYTL1, D2HGDH, DAPP1, DAZL, DBI, DBT, DCAKD, DCDC1, DCHS2, DCLK2, DCSTAMP, DDA1, DENND1C, DENND2D, DEPDC7, DEPP1, DGKG, DGKI, DGKK, DHRS9, DHX34, DIO3, DKKL1, DMD, DMRT1, DMRT2, DNAH3, DNAJB5, DNAJC6, DNAL4, DNASE1, DNASE2, DOCK2, DOK2, DOK3, DPCD, DPEP1, DPM2, DPM3, DRC11, DSC2, DSE, DSEL, DSG2, DTX4, DUSP2, DUSP4, DUT, DYNC2I2, DYNLRB1, DYNLRB2, DYRK1B, DZANK1, E2F6, EAF1, EBF2, EBI3, ECEL1, ECM1, ECM2, EDIL3, EDNRA, EFEMP1, EFHC2, EFHD1, EFHD2, EFR3B, EGFL7, EGFL8, EGLN3, EGR1, EHBP1, EHD4, EIF4EBP1, ELAPOR1, ELF5, ELFN2, ELOB, ELOVL5, EMC10, EMID1, EML1, EMX2, ENAM, ENDOD1, ENKUR, ENO4, ENSA, ENTPD1, ENTREP1, EPCIP, EPHA3, EPN1, EPOR, EPPK1, EPSTI1, EQTN, ERAP1, ERBB3, ERBB4, ERF, ERH, ERI2, ERICH6, ERLIN1, ERVW-1, ESR1, ESRP1, ESRRA, ESRRG, ESS2, ETFB, ETV3, EVI2A, EVI2B, EYA4, F13A1, F2RL2, F5, FABP4, FABP5, FABP7, FADD, FADS3, FADS6, FAIM2, FAM110D, FAM169A, FAM171A2, FAM180B, FAM184A, FAM20A, FAM216B, FAM221B, FAM43B, FAM47E, FAM78A, FAT3, FATE1, FAU, FBN1, FBP1, FBXL19, FBXW10, FCAR, FCER1A, FCER1G, FCER2, FCGR1A, FCGR2B, FCGRT, FCN1, FCRL1, FCRLA, FCRLB, FECH, FERMT2, FERMT3, FES, FGD2, FGD3, FGF22, FGF7, FGL1, FGR, FHL5, FKBP5, FLT3, FLVCR2, FMC1-LUC7L2, FMN1, FMNL2, FMO2, FMOD, FOLR1, FOLR2, FOXO4, FOXO6, FOXRED2, FRG1, FRMD6, FRMD7, FRRS1L, FRYL, FSCN1, FSTL5, FTH1, FTL, FTMT, FURIN, FXYD5, FXYD7, FYB1, FZD5, GAB1, GAB3, GABRB1, GALNT6, GAPT, GARIN1B, GBP1, GBP6, GCG, GCNT7, GGN, GGT5, GID4, GIMAP1, GIMAP6, GIPC1, GJB7, GLA, GLI1, GLMP, GLP1R, GLRB, GLRX, GLUL, GM2A, GMFG, GMIP, GNA14, GNA15, GNB5, GNGT1, GNRHR, GOPC, GPC1, GPN1, GPNMB, GPR132, GPR139, GPR18, GPR183, GPR20, GPR22, GPR35, GPR65, GPR84, GPRC5A, GPRIN3, GPSM2, GPX1, GRAP, GREB1, GREM1, GRIA4, GRID1, GRIK2, GRIN2D, GRIP2, GRK5, GRM8, GRN, GSDMD, GSTA1, GSTM1, GSTO2, GSTP1, GTSE1, GUCY1B1, GZMH, GZMM, H1-0, H1-10, H1-3, H1-6, H2AC19, H2AC20, H2AC4, H2AC6, H2AC7, H2AJ, H2BC12, H2BC18, H2BC5, H3-3B, H3C10, H4C6, HAAO, HAS2, HAVCR2, HCFC2, HCK, HCLS1, HCN1, HCN3, HCST, HDC, HEATR3, HEBP1, HECW2, HEPACAM, HEY1, HHIPL1, HIGD1B, HIGD2A, HINT2, HIPK2, HIPK3, HK2, HK3, HLA-DMA, HLA-DMB, HLA-DOA, HLA-DOB, HLA-DQA1, HLA-DQB1, HLA-DRA, HMCN2, HMGA1, HMGB1, HMGB3, HMGCR, HMGN1, HMGN5, HMOX1, HMOX2, HOXB5, HOXB6, HOXC4, HOXD10, HOXD11, HP, HPCA, HPGD, HPS6, HSD17B14, HSF4, HSF5, HSPA12A, HSPA4, HSPA6, HSPB8, HSPH1, HTR2A, HTRA1, HTRA3, IBSP, ICAM1, ICAM2, ICAM3, ICOSLG, IDI1, IDUA, IER5L, IFI30, IFI44, IFI6, IGF1, IGFBP1, IGLON5, IGSF10, IGSF6, IHH, IKZF1, IL10, IL10RA, IL13RA2, IL17RA, IL17RB, IL1R2, IL1RN, IL2RG, IL6R, ILRUN, INO80E, INSIG1, INTS2, INTS6L, IRAG2, IRF5, IRF8, IRGQ, IRX3, ISG15, ISL1, ISLR2, ISOC2, ITGA11, ITGA2, ITGA8, ITGAL, ITGAM, ITGAX, ITGB2, ITGB7, ITGBL1, ITLN2, IZUMO1, JAKMIP2, JAM2, JAML, JOSD2, JPH1, JPT1, JUN, KANK1, KANK4, KBTBD6, KCNA2, KCNA5, KCNAB1, KCNAB2, KCND3, KCNE3, KCNK12, KCNMA1, KCNQ1, KCNS2, KCNS3, KCNT1, KCTD10, KCTD12, KCTD17, KERA, KIAA0753, KIAA1755, KIF21B, KIR3DL1, KIRREL2, KLF13, KLF4, KLHL6, KLK7, KLRC1, KMO, KNG1, KRT13, KRTCAP2, KRTDAP, KYNU, L1CAM, LAMA1, LAMA4, LAMC3, LAMP3, LAMP5, LAMTOR2, LAPTM4A, LAPTM5, LAT2, LBH, LCAT, LCN2, LCN9, LCP1, LCP2, LDB3, LDLR, LENG1, LEPR, LGALS3, LGALS9, LGI1, LGI4, LGMN, LHCGR, LHX6, LILRA5, LILRA6, LILRB3, LILRB5, LIMD2, LIPA, LIPG, LIPI, LIX1, LMTK3, LPAR5, LPCAT1, LPL, LPP, LRG1, LRRC25, LRRC34, LRRC36, LRRC3B, LRRC75A, LSM3, LSM7, LSP1, LST1, LVRN, LXN, LY75, LY86, LY9, LY96, LYL1, LYN, LYNX1, LYPLA2, LYZ, LZTS1, MACC1, MACROD2, MAF, MAFB, MAL2, MANEAL, MAP1LC3A, MAP1LC3C, MAP2K7, MAP3K11, MAP3K7CL, MAP4K1, MAP7, MAP9, MARCKS, MAS1, MASP2, MAT1A, MATN4, MBNL3, MC4R, MCEMP1, MCRIP1, MCUB, MDGA1, MDGA2, MDK, MED25, MEDAG, MEGF10, MEOX1, MEOX2, MEPE, MET, METTL24, MEX3A, MFAP5, MFSD12, MFSD2A, MGAM, MGST1, MIA, MICOS10, MICOS13, MIDN, MILR1, MIS18A, MKX, MLIP, MMP11, MMP13, MMP14, MMP15, MMP9, MMRN1, MOCOS, MOXD1, MPC2, MPEG1, MPP7, MPST, MPV17L2, MPZ, MRC1, MREG, MRO, MRPL41, MRPL52, MRPL54, MRPS11, MRPS17, MRPS18A, MRTO4, MS4A7, MS4A8, MSLN, MSMB, MSR1, MSS51, MT-CO1, MT-CO2, MT-CO3, MT-CYB, MT-ND3, MT-ND4L, MT1E, MT2A, MTHFD1L, MTMR7, MUC13, MUC6, MUSK, MUSTN1, MYADM, MYB, MYBPC1, MYBPC2, MYH7B, MYL12B, MYLIP, MYO15A, MYO1F, MYO1G, MYRIP, MZT2A, NAA38, NAAA, NAALADL2, NABP1, NACA, NALCN, NAP1L1, NAPEPLD, NAPSA, NATD1, NBEA, NBL1, NBPF6, NCF1, NCF2, NCF4, NCKAP1, NCKAP1L, NDST4, NDUFA13, NDUFA2, NDUFA3, NDUFA6, NDUFA7, NDUFB1, NDUFB11, NDUFB2, NDUFB3, NDUFB4, NDUFB7, NDUFS8, NEBL, NEDD8, NEFH, NEFM, NEGR1, NELL1, NETO1, NEURL2, NEXMIF, NFAM1, NFIB, NHSL3, NICOL1, NKAIN1, NKG7, NKRF, NLRC4, NLRP1, NLRP14, NLRP2, NLRP3, NLRP7, NLRP9, NMT1, NNAT, NOS1, NOTUM, NPAS1, NPHP3, NPL, NPM1, NPNT, NPPC, NPY1R, NPY5R, NR0B1, NREP, NRG4, NRK, NRN1, NRROS, NTM, NTNG1, NTRK1, NTRK3, NTS, NTSR2, NUAK2, NUCLEOLIN, NUDT1, NUDT16, NUDT2, NUP205, NUP210, NUP88, NUPR1, NXPH1, NXPH2, NXPH3, NYAP1, NYAP2, OAS3, ODAD2, OLFML2B, OPN3, ORAI1, ORAI2, ORMDL3, OSGIN1, OST4, OTOA, OTOGL, OTUB2, OXLD1, OXSM, OXT, P2RX3, P2RX4, P2RY13, P2RY6, P4HA2, PADI2, PAGE4, PAM16, PAMR1, PAOX, PARP10, PARS2, PARVB, PATJ, PAX2, PAX8, PCBP3, PCDH10, PCDH11X, PCNX4, PCOLCE2, PCP4, PCP4L1, PCSK1, PCSK1N, PCSK4, PCYT1B, PDAP1, PDE3A, PDE4DIP, PDGFB, PDXK, PDZD7, PDZK1IP1, PDZRN4, PEAK3, PEDS1, PENK, PERP, PET100, PEX11G, PEX14, PFDN2, PFDN6, PFKFB3, PFN1, PGA5, PGBD5, PHACTR3, PHETA1, PI16, PIAS4, PIK3AP1, PIK3CD, PIK3R5, PILRA, PIN1, PIN4, PINLYP, PIPOX, PIWIL3, PJVK, PKD1L3, PKD2L2, PKHD1L1, PKIA, PKIB, PLA2G12B, PLA2G15, PLA2G1B, PLA2G4A, PLA2R1, PLAAT3, PLAC8, PLAUR, PLB1, PLBD2, PLCB2, PLCB4, PLCXD3, PLD3, PLD4, PLET1, PLIN2, PLIN5, PLP1, PLTP, PLXDC1, PLXNB3, PLXNC1, PML, PMVK, PNPLA2, PODXL2, POLD4, POLK, POLR2F, POLR2I, POLR2K, PON3, POPDC2, POSTN, POU2F2, POU3F4, PPDPF, PPEF2, PPFIA2, PPL, PPM1F, PPM1H, PPM1L, PPP1R37, PPP1R9B, PPP2R2C, PPP6R1, PRAM1, PRDM12, PRELID3A, PRELID3B, PREX1, PRF1, PRKCQ, PRKX, PRND, PRR3, PRR5L, PSAP, PSENEN, PSIP1, PSMB10, PSTPIP2, PTGES, PTGFR, PTPN22, PTPN6, PTPN7, PTPRCAP, PTPRE, PTPRN, PTPRT, PTX3, PURA, PUS7, PVALB, PVRIG, PWWP2B, PXDN, PYCARD, PYGM, PYURF, QPCT, QSOX1, QTMAN, RAB11B, RAB13, RAB15, RAB20, RAB38, RAB39A, RAB42, RAB7B, RAB8A, RABGAP1L, RAC2, RADX, RALGAPA2, RALGPS2, RARRES1, RASAL3, RASD1, RASGRF2, RASGRP1, RASGRP4, RASSF2, RASSF3, RASSF4, RASSF9, RBM20, RBM47, RCSD1, RDH16, REG3G, REG4, RELN, RELT, RETN, RETREG1, RGMA, RGS1, RGS10, RGS18, RGS20, RGS22, RHOG, RHOU, RHPN2, RIDA, RILP, RILPL1, RIMS2, RIN3, RNASE1, RNASE6, RNASEK, RNASET2, RNF17, RNF175, RNH1, ROBO4, ROMO1, RPL10A, RPL12, RPL13A, RPL18, RPL21, RPL22L1, RPL23, RPL23A, RPL26, RPL27, RPL28, RPL29, RPL31, RPL34, RPL35, RPL35A, RPL36, RPL36A, RPL37, RPL37A, RPL38, RPL39, RPL6, RPL7A, RPL9, RPLP1, RPLP2, RPS14, RPS15A, RPS19, RPS19BP1, RPS20, RPS21, RPS25, RPS26, RPS27, RPS27L, RPS28, RPS29, RPS6, RPS6KA1, RPS9, RRP36, RSKR, RTN4RL2, RUNX2, RXFP1, RXRG, RYR3, S100A11, S100A12, S100A5, S100A8, S100A9, SAA1, SAMD14, SAMHD1, SAMSN1, SASH3, SAT1, SBSPON, SC5D, SCAMP5, SCAND1, SCARA3, SCARA5, SCEL, SCG2, SCIN, SCN2B, SCN7A, SCPEP1, SDF2L1, SDHAF4, SDHD, SDS, SDSL, SEC61B, SEC61G, SECTM1, SEL1L3, SELL, SELPLG, SEMA3C, SEMA3D, SEMA4A, SEMA4C, SEMA7A, SERF1A, SERF2, SERINC2, SERINC4, SERPINA1, SERPINA12, SERPINA5, SERPINF1, SERPINF2, SETD2, SF3A2, SF3B5, SFRP5, SFTPB, SGPL1, SGSH, SH2D1B, SH3BGRL3, SH3BP1, SH3BP5, SH3GL2, SH3PXD2B, SH3TC1, SHISA2, SHTN1, SIGLEC15, SIGLEC5, SIPA1, SIRAL2, SIRPB1, SIT1, SIVA1, SIX2, SLA, SLAMF6, SLAMF7, SLC11A1, SLC12A9, SLC13A5, SLC15A3, SLC16A11, SLC16A12, SLC16A3, SLC1A4, SLC1A7, SLC22A16, SLC22A6, SLC25A10, SLC25A19, SLC25A5, SLC26A2, SLC26A8, SLC27A6, SLC29A3, SLC2A5, SLC2A6, SLC2A9, SLC30A2, SLC30A9, SLC31A2, SLC32A1, SLC35E3, SLC35F1, SLC37A2, SLC38A11, SLC38A12, SLC43A2, SLC43A3, SLC46A2, SLC49A3, SLC4A4, SLC5A11, SLC66A1, SLC68A1, SLC6A6, SLC7A3, SLC7A7, SLC7A8, SLC9A1, SLC9A9, SLCO2B1, SLCO4C1, SLFN12, SLIRP, SLIT3, SLPI, SMIM12, SMOC1, SMPDL3A, SMPDL3B, SNAP91, SNCG, SNIP1, SNN, SNRNP35, SNRPD2, SNRPE, SNRPG, SNX10, SNX12, SNX8, SOCS5, SOD3, SORBS1, SORCS1, SOX4, SOX5, SPA17, SPC24, SPHK1, SPHK2, SPI1, SPINT1, SPMIP3, SPMIP8, SPN, SPOCK1, SPOCK2, SPOPL, SPP1, SPPL2B, SPRY1, SPRY2, SPRY4, SPSB1, SPTLC3, SPTSSB, SPX, SQLE, SREK1IP1, SRPK3, SRR, SRRM4, SRSF12, SSR4, SST, SSUH2, ST14, ST18, ST6GAL1, ST6GAL2, ST6GALNAC4, ST8SIA2, ST8SIA4, STAB1, STAC, STAC2, STAR, STC2, STING1, STK10, STK11IP, STK31, STMN2, STMN4, STOX1, STRIP2, STUM, STX11, STXBP2, STXBP6, SULT1E1, SUSD1, SUSD4, SVEP1, SYCP3, SYDE2, SYK, SYNDIG1, SYNGR2, SYNM, SZRD1, TAC3, TAF15, TAF8, TAGAP, TARS3, TASL, TAX1BP3, TBC1D22A, TBCA, TBX2, TBX21, TBXAS1, TCFL5, TCIM, TCIRG1, TCN1, TECPR1, TEKTL1, TEN1, TENM3, TENT5B, TEX11, TF, TFAP4, TFEC, TFF2, TFPI, TFPT, TFR2, TGFBI, TGM1, TH, THAP12, THBS3, THEMIS2, THSD7B, TIGIT, TIMM17A, TIMM17B, TIMM8B, TIMP1, TIPE2, TIPE3, TK1, TLDC2, TLL1, TLR7, TLR8, TM7SF2, TMA7, TMC6, TMC8, TMEM102, TMEM120B, TMEM132A, TMEM132B, TMEM134, TMEM140, TMEM144, TMEM150B, TMEM154, TMEM156, TMEM160, TMEM169, TMEM170A, TMEM190, TMEM205, TMEM229B, TMEM242, TMEM256, TMEM258, TMEM54, TMEM71, TMEM9, TMSB10, TMSB15A, TMSB4X, TMUB1, TNFRSF11A, TNFRSF11B, TNFRSF1A, TNFRSF1B, TNFRSF6B, TNFSF11, TNFSF8, TNNI2, TNRC6B, TNS4, TNXB, TOM1, TOMM7, TP53INP1, TP53INP2, TPGS1, TPP1, TPSB2, TRAPPC2L, TRAPPC5, TRAPPC6A, TRDN, TREM1, TREM2, TREX1, TRH, TRIL, TRIM10, TRIM36, TRIM55, TRIM59, TRMT61A, TRPM2, TRPM6, TRPV2, TSGA10IP, TSLIG3B, TSPAN11, TSPAN2, TSPAN32, TSPAN33, TSPAN9, TSPO, TSR1, TTC21B, TTYH1, TUBA1B, TUBA1C, TULP2, TWF2, TWSG1, TXLNB, TXN, TYROBP, UBA2, UBA52, UBE2C, UBE2L6, UBE2N, UBL5, UCHL3, UGDH, UGT8, ULBP3, UNC5CL, UNC79, UNC93B1, UPP1, UQCC2, UQCC5, UQCC6, UQCR10, UQCR11, UQCRH, URM1, USP18, UTP20, UXS1, VAMP8, VASH1, VAT1, VAV1, VCAM1, VEGFD, VGF, VGLL4, VIPR1, VIT, VMA21, VMP1, VNN1, VNN2, VPS37B, VPS37C, VPS37D, VSIG4, VSIR, VSTM1, VWCE, WAS, WBP2, WDFY1, WDFY4, WDR83OS, WFIKKN2, WIF1, WIPF1, WNT10B, WNT11, WNT2B, WNT6, WRN, WWOX, XCL1, XCR1, XDH, XIRP1, XIRP2, XPNPEP2, YKT6, YPEL4, ZACN, ZAP70, ZBED11, ZBP1, ZBTB11, ZBTB12, ZBTB35, ZBTB47, ZBTB7B, ZC3H4, ZDHHC12, ZDHHC18, ZDHHC3, ZFAND3, ZFP2, ZFP30, ZFP36, ZFP36L1, ZFP69, ZFP91, ZNF12, ZNF175, ZNF180, ZNF217, ZNF239, ZNF268, ZNF296, ZNF331, ZNF385A, ZNF404, ZNF41, ZNF428, ZNF446, ZNF449, ZNF568, ZNF583, ZNF606, ZNF667, ZNF683, ZNF710, ZNF713, ZNF764, ZNF787, ZNF850, ZNHIT1, ZNRF2, ZP2, ZW10, ZXDB

Column: Table9.XLS-Methylation_Co_Expression_Net-D-GeneID; Table9.XLS-Methylation_Co_Expression_Net-D-GeneID-Methylation; Table9.XLS-Methylation_Co_Expression_Net-D-Symbol
Caption: was similar in each comparison, but there was different in degree of nodes (Tables S7–**S9**)  Click here for additional data file
Genes (7): ADAT2, ADGRF5, AK5, FOXP3, MUSK, PLB1, TMEFF2

Column: Table9.XLS-Methylation_Co_Expression_Net-D-Blast_Symbol
Caption: was similar in each comparison, but there was different in degree of nodes (Tables S7–**S9**)  Click here for additional data file
Genes (9): ADAT2, ADGRF5, AK5, FOXP3, GAB3, MUSK, PAGE4, PLB1, TMEFF2

Column: Table7.XLS-Methylation_Co_Expression_Net_D-GeneID; Table7.XLS-Methylation_Co_Expression_Net_D-Gene-Methylation; Table7.XLS-Methylation_Co_Expression_Net_D-Symbol
Caption: was similar in each comparison, but there was different in degree of nodes (Tables **S7**)  Click here for additional data file
Genes (57): ADAMTS17, ADAT2, ADGRB3, AGBL4, AOAH, BST1, CCDC28A, CDH8, CDS1, CHD5, CHRM3, CLIP2, CNTN4, DAPP1, DOCK8, ENOX1, FAM184B, FSTL5, GOLPH3L, GRIN3A, IFT56, IHO1, IKZF1, KCNH1, KIAA0825, KRIT1, LAT2, LRCOL1, LRRIQ3, MED6, MGLL, MOV10, MYH15, NXPE2, PHACTR3, PIWIL2, PLB1, PLXNC1, RBPMS, RMND1, RNF13, RNF17, RNF175, ROPN1L, ROS1, RYR3, SCARA5, SLC36A1, SNAP25, TLL2, TMEFF2, TMEM245, TTC8, UGT8, WDFY4, WDR7, YIPF1

Column: Table7.XLS-Methylation_Co_Expression_Net_D-Blast_Symbol
Caption: was similar in each comparison, but there was different in degree of nodes (Tables **S7**)  Click here for additional data file
Genes (62): ADAMTS17, ADAT2, ADGRB3, ADGRE3, AGBL4, AOAH, BST1, CCDC28A, CCT4, CDH8, CDS1, CHD5, CHRM3, CLIP2, CNTN4, DAPP1, DOCK8, ENOX1, FAM184B, FSTL5, GOLPH3L, GRIN3A, GSTO1, IFT56, IHO1, IKZF1, KCNH1, KIAA0825, KLF2, KRIT1, LRCOL1, LRRIQ3, MAN2B2, MED6, MGLL, MOV10, MYH15, NXPE2, PHACTR3, PIWIL2, PLB1, PLXNC1, RBPMS, RMND1, RNF13, RNF17, RNF175, ROPN1L, ROS1, RYR3, SCARA5, SLC36A1, SLC7A8, SNAP25, TLL2, TMEFF2, TMEM245, TTC8, UGT8, WDFY4, WDR7, YIPF1

Column: Table4.XLS-DownGene2Path-QueryID
Caption: group, showed pathways that were significantly enriched in secretion, metabolism and protein functions (Table **S4**)  Click here for additional data file
Genes (301): ABCB4, ABCD3, ABCG1, ABCG4, ACOT7, ACSBG1, ACSL3, ACSL4, ACTC1, ACTG2, ADA, ADGRB1, ADRA1A, AGTR2, AK7, ANGPT2, AP1M2, APOA2, AQP4, AQP5, AR, ARC, AREG, ATF3, ATP2B2, ATP2B3, ATP6V1B1, ATP6V1C2, B3GALT5, B3GNT4, B4GALT4, BDKRB2, BLM, BMP7, BMS1, BST1, C5, CA5A, CA8, CAB39L, CACNA1G, CACNA2D3, CAV2, CCKBR, CCL8, CCNA1, CCND1, CDC16, CDO1, CFB, CFL2, CFTR, CHP2, CHRM3, CHRNA6, CHRND, CKB, CLDN2, CLDN3, CLDN7, CNTN1, COL4A5, CP, CPOX, CR2, CRY1, CRYAB, CTH, CTLA4, CXCL10, CXCL11, CXCL14, DBT, DCC, DES, DHCR7, DHX15, DMGDH, DNAH1, DNAH2, DNAH3, DNAI1, DNAI2, DNAJA1, DNAJB11, DNAJC5B, DNALI1, DNM1L, DSC2, DSG2, DSP, DYNC2H1, DYNC2LI1, EDN1, EIF2AK2, ENDOD1, ENPEP, ENPP3, ENTPD3, EPHA3, EPHB1, ERBB3, ERBB4, EREG, ESR1, EXO1, FBP1, FCER1A, FDPS, FGF7, FGFR2, FLNC, FLT4, FMO2, FOSL1, FOXA2, FRMD6, FUT3, GABRA2, GALNT17, GCLM, GEMIN5, GFPT2, GMPPB, GNG4, GNL3, GNMT, GNPNAT1, GOT1, GPLD1, GPR83, GPX2, GRIA1, GRID1, GRIK2, GRIN3A, GRM8, GSTA1, HCFC2, HDC, HIF1A, HKDC1, HMGCR, HMGCS1, HOMER1, HPGD, HPN, HRH1, HS3ST2, HS3ST5, HSD3B1, HSPA4, HSPA4L, HSPA6, HSPD1, HSPH1, IDI1, IDO1, IFIT1, IGF1, IGFBP3, IGSF5, IL17RB, IL6, INSRR, IRF7, ITGA1, ITGB1, KCNQ4, KPNA2, L1CAM, LAMA4, LEPR, LHB, LIFR, LIPG, MAOB, MC4R, MINPP1, MLF1, MME, MMP1, MMP7, MSMO1, MT1A, MTMR7, MYB, MYH14, MYL10, MYLK3, NCKAP1, NEGR1, NEIL3, NFASC, NME5, NMUR2, NOP56, NOP58, NOS1AP, NPNT, NPY1R, NPY5R, NR4A3, NR5A2, NT5E, NTNG1, NTRK1, NUP205, OXTR, P2RX2, PAK5, PCLO, PDE6C, PERP, PIK3C2G, PKIA, PLA2G10, PLA2G4A, PLXNA4, PLXNB3, PNMT, POLR1B, PON3, POP1, PPA1, PPARGC1A, PPP2R2B, PPP2R2C, PRKAA2, PRMT5, PSD2, PSPH, PTGS2, PTPN5, PTPRZ1, PYGM, RASAL1, RASGRF2, RASSF6, RCVRN, RDH10, RELN, RIOK1, RXFP1, RXRG, RYR3, SC5D, SDR16C5, SELP, SEMA3C, SEMA3D, SEMA3E, SERPINB10, SERPINE1, SFRP5, SGMS2, SH3GL2, SHANK2, SKAP1, SLC25A5, SLC26A3, SLC2A1, SLC34A2, SLC5A1, SORBS1, SQLE, SRM, SRR, ST6GALNAC5, STIP1, STX2, SV2B, SV2C, SYT1, TACR1, TAF4B, TAT, TEK, TH, THBS3, TJP2, TKTL1, TNC, TNXB, TP73, TRPM8, TSPAN19, TUBA4A, TUBB4B, TUBB6, UBA2, UBE2U, UGT1A9, UGT8, UNC13C, UTP18, VEGFD, WIF1, WNT16, WNT2B, YWHAQ

Column: Table4.XLS-DownGene2Path-QuerySymbol
Caption: group, showed pathways that were significantly enriched in secretion, metabolism and protein functions (Table **S4**)  Click here for additional data file
Genes (303): ABCB4, ABCD3, ABCG1, ABCG4, ACOT7, ACSBG1, ACSL3, ACSL4, ACTC1, ACTG2, ADA, ADGRB1, ADRA1A, AGTR2, AK7, ANGPT2, AP1M2, APOA2, AQP4, AQP5, AR, ARC, AREG, ATF3, ATP2B2, ATP2B3, ATP6V1B1, ATP6V1C2, B3GALT5, B3GNT4, B4GALT4, BDKRB2, BLM, BMP7, BMS1, BST1, C5, CA5A, CA8, CAB39L, CACNA1G, CACNA2D3, CAV2, CCKBR, CCL8, CCNA1, CCND1, CDC16, CDO1, CFB, CFL2, CFTR, CHP2, CHRM3, CHRNA6, CHRND, CKB, CLDN2, CLDN3, CLDN7, CNTN1, COL4A5, CP, CPOX, CR2, CRY1, CRYAB, CTH, CTLA4, CXCL10, CXCL11, CXCL14, DBT, DCC, DES, DHCR7, DHX15, DMGDH, DNAH1, DNAH2, DNAH3, DNAI1, DNAI2, DNAJA1, DNAJB11, DNAJC5B, DNALI1, DNM1L, DSC2, DSG2, DSP, DYNC2H1, DYNC2LI1, EDN1, EIF2AK2, ENDOD1, ENPEP, ENPP3, ENTPD3, EPHA3, EPHB1, ERBB3, ERBB4, EREG, ESR1, EXO1, FBP1, FCER1A, FDPS, FGF7, FGFR2, FLNC, FLT4, FMO2, FOSL1, FOXA2, FRMD6, FUT3, GABRA2, GALNT17, GCLM, GEMIN5, GFPT2, GMPPB, GNG4, GNL3, GNMT, GNPNAT1, GOT1, GPLD1, GPR83, GPX2, GRIA1, GRID1, GRIK2, GRIN3A, GRM8, GSTA1, HCFC2, HDC, HIF1A, HKDC1, HMGCR, HMGCS1, HNF1B, HOMER1, HPGD, HPN, HRH1, HS3ST2, HS3ST5, HSD3B1, HSPA4, HSPA4L, HSPA6, HSPD1, HSPH1, IDI1, IDO1, IFIT1, IGF1, IGFBP3, IGSF5, IL17RB, IL6, INSRR, IRF7, ITGA1, ITGB1, KCNQ4, KPNA2, L1CAM, LAMA4, LEPR, LHB, LIFR, LIPG, MAOB, MC4R, MINPP1, MLF1, MME, MMP1, MMP7, MSMO1, MT1A, MTMR7, MYB, MYH14, MYL10, MYLK3, NCKAP1, NEGR1, NEIL3, NFASC, NME5, NMUR2, NOP56, NOP58, NOS1AP, NPNT, NPY1R, NPY5R, NR4A3, NR5A2, NT5E, NTNG1, NTRK1, NUP205, OXTR, P2RX2, PAK5, PCLO, PDE6C, PERP, PIK3C2G, PKIA, PLA2G10, PLA2G4A, PLXNA4, PLXNB3, PNMT, POLR1B, PON3, POP1, PPA1, PPARGC1A, PPP2R2B, PPP2R2C, PRKAA2, PRMT5, PSD2, PSPH, PTGS2, PTPN5, PTPRZ1, PYGM, RASAL1, RASGRF2, RASSF6, RCVRN, RDH10, RELN, RIOK1, RXFP1, RXRG, RYR3, SC5D, SDR16C5, SELP, SEMA3C, SEMA3D, SEMA3E, SERPINB10, SERPINE1, SFRP5, SGMS2, SH3GL2, SHANK2, SKAP1, SLC25A5, SLC26A3, SLC2A1, SLC34A2, SLC4A4, SLC5A1, SORBS1, SQLE, SRM, SRR, ST6GALNAC5, STIP1, STX2, SV2B, SV2C, SYT1, TACR1, TAF4B, TAT, TEK, TH, THBS3, TJP2, TKTL1, TNC, TNXB, TP73, TRPM8, TSPAN19, TUBA4A, TUBB4B, TUBB6, UBA2, UBE2U, UGT1A9, UGT8, UNC13C, UTP18, VEGFD, WIF1, WNT16, WNT2B, YWHAQ

Column: Table4.XLS-UpGene2Path-QueryID
Caption: group, showed pathways that were significantly enriched in secretion, metabolism and protein functions (Table **S4**)  Click here for additional data file
Genes (356): ACP5, ADORA3, ADRA1B, AGAP2, AKR1C3, AMDHD2, ANGPTL4, AP1S1, ARHGDIA, ARHGDIB, ARPC1B, ARPC3, ARSA, ARSD, ASGR1, ASGR2, ASS1, ATG13, ATOX1, ATP5F1D, ATP5MC2, ATP5ME, ATP6V0A1, ATP6V0B, ATP6V0D2, ATP6V1F, ATP6V1G2, B3GALT4, B3GNT7, BAD, BBOX1, BCL2L11, BHLHE41, BLVRB, BMF, BTK, C1QA, C1QB, C1QC, C5AR1, CARD9, CBR3, CCDC12, CCL23, CCL26, CCR3, CD14, CD37, CD68, CDA, CDKN1A, CDKN1C, CEBPA, CFD, CHRD, CHRNA2, CLEC4E, CLEC7A, CNDP2, CNGA3, CNR1, COL11A2, COL6A6, COL9A2, CORO1A, COXFA4L2, CPB2, CRB2, CREB3L3, CSF2RA, CSF2RB, CSF3R, CTF1, CTNNBIP1, CTRB1, CTSA, CTSB, CTSC, CTSH, CTSS, CXCL12, CYBB, DECR2, DHRS9, DIO3, DNAJC6, DNAL4, DNASE2, DPM2, DPM3, EIF3G, EIF4EBP1, ELANE, ENO2, EPN1, F2RL2, F5, FABP4, FABP5, FABP7, FADD, FAH, FAU, FCER1G, FCGR1A, FCGR2B, FECH, FERMT3, FES, FGD3, FOLR2, FOXO4, FOXO6, FTH1, FTL, FURIN, FYB1, FZD5, GAB2, GALNS, GALNT14, GAS1, GCG, GGT5, GM2A, GNAO1, GNG7, GNG8, GNPDA1, GPR35, GPX1, GRIN2D, GYPC, HAAO, HAP1, HCK, HCLS1, HCST, HDAC11, HK3, HMOX1, HMOX2, HOXD10, HTR7, ID3, IFI30, IL1R2, IL2RA, IRF5, IRF8, ITGA10, ITGA11, ITGAM, ITGAX, ITGB2, IVD, IZUMO1R, KMO, KYNU, LAMC3, LAPTM4A, LAPTM5, LGMN, LILRA6, LIMK1, LIPA, LSM7, LSP1, LY96, LYL1, LYPLA2, LYZ, MAP2K7, MAP3K11, MAPK3, MEF2B, MKNK2, MMP14, MMP9, MRPL30, MRPS17, MSR1, MT-ATP8, MT-CO2, MT-CO3, MT-ND3, MT-ND4L, NAGPA, NAIP, NAPSA, NCF1, NCF2, NCF4, NCKAP1L, NDUFA13, NDUFA3, NDUFA7, NDUFB7, NEFH, NEFM, NGF, NLRP1, NLRP3, NOTCH3, NPL, NUDT16, NUDT2, NUP210, NUPR1, ORAI1, PAOX, PARVB, PEX11G, PEX14, PFKFB3, PIAS4, PIGR, PIK3R5, PILRA, PIN1, PKN3, PLA2G12B, PLA2G15, PLA2R1, PLAUR, PLCB2, PLD3, PLD4, PLTP, PLXNC1, PNPLA2, POLD4, POLR2I, POMC, PRF1, PSAP, PSD, PSENEN, PYCARD, RAB11B, RAB13, RAB1B, RAB8A, RAMP1, RASAL3, RASD1, RASGRP1, RASGRP4, RHO, RHOG, RPL11, RPL12, RPL13A, RPL18, RPL18A, RPL23, RPL23A, RPL26, RPL27, RPL28, RPL29, RPL30, RPL31, RPL35, RPL36, RPL36A, RPL37, RPL37A, RPL38, RPL39, RPLP1, RPLP2, RPS10, RPS13, RPS14, RPS15A, RPS18, RPS19, RPS20, RPS21, RPS23, RPS25, RPS26, RPS27, RPS28, RPS29, RPS6KA1, RPS9, SCIN, SDSL, SELPLG, SEMA4C, SEMA6C, SERPINF2, SF3A2, SGPL1, SGSH, SH2D1B, SIPA1, SLC11A1, SLC1A6, SLC1A7, SLC25A10, SLC2A5, SLC32A1, SLC38A3, SLC7A7, SMAD6, SNRPD2, SOX4, SPHK1, SPHK2, SPI1, SPINT1, SPN, SSR4, STAR, SULT1E1, SYK, TAB1, TAF15, TAF3, TBKBP1, TBXAS1, TELO2, TFAP4, THTPA, TLR7, TLR8, TNFRSF1B, TNFSF4, TNFSF8, TPP1, TREM2, TREX1, TRMU, TRPM2, TRPM6, TRPV2, TYROBP, UBE2L6, URM1, UXS1, VAMP1, VAMP5, VAMP8, VEGFB, VIPR1, VNN1, VPS37B, VPS37C, VPS37D, WAS, WNT2, XPNPEP2, ZBP1

Column: Table4.XLS-UpGene2Path-QuerySymbol
Caption: group, showed pathways that were significantly enriched in secretion, metabolism and protein functions (Table **S4**)  Click here for additional data file
Genes (359): ACP5, ADORA3, ADRA1B, AGAP2, AKR1C3, AMDHD2, ANGPTL4, AP1S1, ARHGDIA, ARHGDIB, ARPC1B, ARPC3, ARSA, ARSD, ASGR1, ASGR2, ASS1, ATG13, ATOX1, ATP5F1D, ATP5MC2, ATP5ME, ATP6V0A1, ATP6V0B, ATP6V0D2, ATP6V1F, ATP6V1G2, B3GALT4, B3GNT7, BAD, BAX, BBOX1, BCL2L11, BHLHE41, BLVRB, BMF, BTK, C1QA, C1QB, C1QC, C5AR1, CARD9, CBR3, CCDC12, CCL23, CCL26, CCR3, CD14, CD37, CD68, CDA, CDK5, CDKN1A, CDKN1C, CEBPA, CFD, CHRD, CHRNA2, CLEC4E, CLEC7A, CNDP2, CNGA3, CNR1, COL11A2, COL6A6, COL9A2, CORO1A, COXFA4L2, CPB2, CRB2, CREB3L3, CSF2RA, CSF2RB, CSF3R, CTF1, CTNNBIP1, CTRB1, CTSA, CTSB, CTSC, CTSH, CTSS, CXCL12, CYBB, DECR2, DHRS9, DIO3, DNAJC6, DNAL4, DNASE2, DPM2, DPM3, EIF3G, EIF4EBP1, ELANE, ENO2, EPN1, F2RL2, F5, FABP4, FABP5, FABP7, FADD, FAH, FAU, FCER1G, FCGR1A, FCGR2B, FECH, FERMT3, FES, FGD3, FOLR2, FOXO4, FOXO6, FTH1, FTL, FURIN, FYB1, FZD5, GAB2, GALNS, GALNT14, GAS1, GCG, GGT5, GM2A, GNAO1, GNG7, GNG8, GNPDA1, GPR35, GPX1, GRIN2D, GRM7, GYPC, HAAO, HAP1, HCK, HCLS1, HCST, HDAC11, HK3, HMOX1, HMOX2, HOXD10, HTR7, ID3, IFI30, IL1R2, IL2RA, IRF5, IRF8, ITGA10, ITGA11, ITGAM, ITGAX, ITGB2, IVD, IZUMO1R, KMO, KYNU, LAMC3, LAPTM4A, LAPTM5, LGMN, LILRA6, LIMK1, LIPA, LSM7, LSP1, LY96, LYL1, LYPLA2, LYZ, MAP2K7, MAP3K11, MAPK3, MEF2B, MKNK2, MMP14, MMP9, MRPL30, MRPS17, MSR1, MT-ATP8, MT-CO2, MT-CO3, MT-ND3, MT-ND4L, NAGPA, NAIP, NAPSA, NCF1, NCF2, NCF4, NCKAP1L, NDUFA13, NDUFA3, NDUFA7, NDUFB7, NEFH, NEFM, NGF, NLRP1, NLRP3, NOTCH3, NPL, NUDT16, NUDT2, NUP210, NUPR1, ORAI1, PAOX, PARVB, PEX11G, PEX14, PFKFB3, PIAS4, PIGR, PIK3R5, PILRA, PIN1, PKN3, PLA2G12B, PLA2G15, PLA2R1, PLAUR, PLCB2, PLD3, PLD4, PLTP, PLXNC1, PNPLA2, POLD4, POLR2I, POMC, PRF1, PSAP, PSD, PSENEN, PYCARD, RAB11B, RAB13, RAB1B, RAB8A, RAMP1, RASAL3, RASD1, RASGRP1, RASGRP4, RHO, RHOG, RPL11, RPL12, RPL13A, RPL18, RPL18A, RPL23, RPL23A, RPL26, RPL27, RPL28, RPL29, RPL30, RPL31, RPL35, RPL36, RPL36A, RPL37, RPL37A, RPL38, RPL39, RPLP1, RPLP2, RPS10, RPS13, RPS14, RPS15A, RPS18, RPS19, RPS20, RPS21, RPS23, RPS25, RPS26, RPS27, RPS28, RPS29, RPS6KA1, RPS9, SCIN, SDSL, SELPLG, SEMA4C, SEMA6C, SERPINF2, SF3A2, SGPL1, SGSH, SH2D1B, SIPA1, SLC11A1, SLC1A6, SLC1A7, SLC25A10, SLC2A5, SLC32A1, SLC38A3, SLC7A7, SMAD6, SNRPD2, SOX4, SPHK1, SPHK2, SPI1, SPINT1, SPN, SSR4, STAR, SULT1E1, SYK, TAB1, TAF15, TAF3, TBKBP1, TBXAS1, TELO2, TFAP4, THTPA, TLR7, TLR8, TNFRSF1B, TNFSF4, TNFSF8, TPP1, TREM2, TREX1, TRMU, TRPM2, TRPM6, TRPV2, TYROBP, UBE2L6, URM1, UXS1, VAMP1, VAMP5, VAMP8, VEGFB, VIPR1, VNN1, VPS37B, VPS37C, VPS37D, WAS, WNT2, XPNPEP2, ZBP1
